Paper: PMC13656314 (part 3 of 3)
Source: Rummagene, which extracts columns of genes from supplementary tables. Genes are given as human symbols even where the study used another organism, and not in the table's order.

Column: mmc2.xlsx-ST41-Supplementary_Table_41_Associations_of_proteins_linking_overall_and_individual_air_pollutants_to_all-cause_mortality_with_mortality_in_external_cohorts
Genes (31): PLAUR TNFRSF11B CCL7 VSIG2 GDF15 MMP3 CXCL9 TNFRSF1A MMP12 PRSS8 CD274 PIGR MMP10 THBS2 IL10 TNFSF13B IL1R1 IL6 CHI3L1 SPON2 TNFRSF10B TIMP4 CD163 TNFRSF10A REN LIFR CSTB CTSL IL4R TNFRSF1B EPHB4

Column: mmc2.xlsx-ST42-Supplementary_Table_42_Associations_of_proteins_linking_overall_and_individual_air_pollutants_to_T2DM_with_T2DM_risk_in_external_cohorts
Genes (12): PON3 FGFBP1 FGF21 ACAA1 VSIG2 FABP1 PRSS8 CCL4 THBS2 OXT CDCP1 ACY3

Column: mmc2.xlsx-ST43-Supplementary_Table_43_Associations_of_proteins_linking_overall_and_individual_air_pollutants_to_CVD_with_CVD_risk_in_external_cohorts
Genes (56): CKAP4 PIGR NPDC1 WFDC2 SCARB2 CXCL17 CD27 TNFRSF1A IL6 MMP12 ADM IL2RA TNFRSF1B FGL1 OCLN TIMP1 LTBP2 EDA2R HAVCR2 VSIG4 SPON2 PRSS8 PLAUR NPC2 EFNA4 TNFRSF6B IFI30 TNFRSF10A LGALS4 RSPO3 TFF3 GDF15 RNASE1 CCL15 IGFBP4 TNFRSF10B INHBB VSIG2 AREG SEPTIN8 FABP1 RBFOX3 CCL7 CXCL9 PSAP SPINK1 VWA1 RNASE6 HLA-E REG1A FABP3 NECTIN4 MMP7 EFNA1 TFF2 MDK

Column: mmc2.xlsx-ST44-Supplementary_Table_44_Associations_of_proteins_linking_overall_and_individual_air_pollutants_to_CKD_with_CKD_risk_in_external_cohorts
Genes (15): MMP7 VSIG2 TNFRSF1B ADM CCL7 VEGFA GDF15 TNFRSF10B MMP12 TNFRSF1A CD274 IL2RA IGFBP1 CHI3L1 CCL3

Column: mmc2.xlsx-ST45-Supplementary_Table_45_Associations_of_proteins_linking_overall_and_individual_air_pollutants_to_dementia_with_dementia_risk_in_external_cohorts
Genes (5): EPHA2 GDF15 GHR WFDC2 ANGPT2

Column: mmc2.xlsx-ST46-Supplementary_Table_46_Associations_of_proteins_linking_overall_and_individual_air_pollutants_to_lung_cancer_with_risk_of_lung_cancer_in_external_cohorts
Genes (22): CLEC3B CD14 GDF15 PRSS22 MMP12 WFDC2 TNFSF13B CDCP1 FGL1 ALPP PLAUR HAVCR2 PIGR AGER CXCL9 MSR1 RNASE1 CHI3L1 IL22 KRT19 BPIFB1 MMP1
